Paper: PMC3789121
Source: Rummagene, which extracts columns of genes from supplementary tables. Genes are given as human symbols even where the study used another organism, and not in the table's order.

Column: NIHMS473356-supplement-7.xls-SupTable6_denseNetwork-ProteinA_GeneID
Caption: a “megacluster” of proteins that is enriched in translation (P = 2 × 10−6) (**Supplementary Table 6**)
Genes (584): ZC3H15, SPCS3, PSMB1, TOP2A, CFAP20, SNX5, SH3BGRL, PTK2B, BMS1, SERBP1, TIMM44, MRPS2, RPL15, VCP, MRPL58, ECH1, EEF1G, HEATR1, MRTO4, RPS5, BAZ1B, SH3BP1, COPA, RPS19, SMARCA2, SRSF7, TRIM25, PRDX4, SUCLA2, VIM, DKC1, APMAP, RPS3, SRSF4, FAM114A2, NOP58, PRKAR1A, GAPDH, DLST, SEL1L, ANKRD13A, GTPBP4, HMGA1, FAS, WDR3, ACTR3, PGRMC2, CCT5, NPC2, ABCE1, ZC3H4, RBMX, SLC25A3, OAS3, PSMA3, RPL35, SEC61A1, CLUH, HNRNPA1, ZRANB2, PSMB6, SKP1, HM13, TMOD2, RPL34, RAC1, UQCRC2, PLEC, HSPA5, SUCLG1, ACTB, HK1, EFTUD2, GCA, SMC2, SMAP2, RPS11, WAS, MAPRE2, ATP5F1A, PFDN5, TXN, CYP51A1, CANX, SET, PABPC4, NCAPD2, RPL6, MCCC1, ACLY, ARPC3, TCP1, MAN2B1, RPN1, AARS1, PIK3R1, WDR43, RPS25, RPL32, HDAC1, TMED10, GMFG, EIF2S1, DDT, DUT, USP15, PDIA6, UMPS, EIF3B, CIAPIN1, DR1, AK2, NT5C3A, RPL31, RFC1, SYNCRIP, ANXA11, CNTRL, ENSA, RPL13A, AKR1A1, NSFL1C, SNW1, CAND1, SAR1B, RPN2, SNRPD1, IFIT3, PGK1, CHCHD3, GRB2, YWHAH, HTATSF1, PFN1, SRP9, ABCF2, RPL24, DNAJA1, AHCY, CLIC6, MOGS, COX7C, RRBP1, CHERP, HPRT1, RFC2, TIGAR, PQBP1, SLC7A5, MRPL19, FUS, PCNP, LCP1, SDF2L1, LDHB, ACAA1, RPS10, ANKRD44, ERP29, FKBP1A, MVP, CARHSP1, C1QBP, SPCS2, NIP7, PDIA3, SARS1, MCM4, ATP5F1B, P4HA1, SRP54, IRF7, GPI, YBX1, EMC1, ENO1, SNRPD2, LUC7L2, RPL36, SLIRP, MANF, NAPA, NDUFA5, U2AF2, PHB1, RPLP1, MSH2, NUCLEOLIN, LAMP1, PHF6, MCM3, NEDD8, PAICS, RPL23A, PSMD3, RIDA, ANXA7, CCT4, EPRS1, PMPCB, PFDN2, USP9X, EIF3D, NHP2, CARM1, SUPT16H, UBTF, FAU, RPL5, ATP5PD, UBR7, ATP1B1, UGGT1, AFG3L2, PUM3, RANGAP1, HSD17B10, MCM6, FAH, FARSB, RALY, SRRM2, SRSF3, NCBP1, LMAN1, TRIM21, DLD, SSR3, RPL18A, HMGN1, IFI44, ABCF3, SNRPC, EIF3H, COX4I1, GMPS, SLC2A1, PYGB, RPS24, RPL13, UFL1, ARID1A, RPS6, PSMG2, RPLP0, PAF1, HSP90AA1, CCT6A, ABHD10, EIF3L, PARK7, SFPQ, IVD, PGAM1, EIF2AK2, MKI67, HNRNPH3, MYL6, LBR, GATAD2B, RPL21, NDUFS2, GNAI3, MIA3, TRMT1, CACYBP, EEF1B2, PLXNB2, COX7A2, EIF4G1, PDIA4, CCDC88B, BCKDHB, AHSA1, HDGF, TFRC, EIF4G2, CDC37, MTHFD2, GLO1, RIF1, CORO7-PAM16, SNRNP70, DDX18, IPO5, LMAN2, PYCR2, STAT1, HINT2, CDC5L, CLPB, PRKAA1, BTLA, SRP72, DDX21, TRAF1, RPL27, KHSRP, CBX5, RPS3A, G3BP1, TBL2, RPS15A, ISG15, IDH3G, ACO2, UQCRB, DYNC1I2, SLC25A4, PLIN3, NDUFB1, YWHAB, MCM5, TPR, SRSF1, GFM1, RPL4, ALDOC, CAMK2D, GLS, PSME2, RPS16, VASP, SAMM50, NUCB1, RPS15, SLC25A5, ERH, PDCL3, PGD, MAP4, DARS1, TPD52, PDCD11, PNPT1, NSF, NDUFS1, RTN3, COTL1, COPB1, DHX15, TM9SF4, CAPRIN1, NFKB2, KTN1, DNAJC3, ATP5F1C, PPM1G, SLC25A12, MCCC2, HNRNPM, HSP90AB1, CSDE1, SNRPF, RPA3, TMPO, PABPC1, USO1, RPL3, TRAPPC2L, PES1, RECQL, CAPZB, CUL1, SNRPA1, ALDOA, SERPINB1, DPYSL5, MTREX, SDHA, RPL19, PLG, RPA2, MX1, SZRD1, UBE2L3, LAP3, PSMD9, LMNB1, CSE1L, H1-3, GLG1, RPL28, HSPE1, GARS1, DDX5, DTX3L, ARFGAP1, POLR2B, TIMM13, PRPF3, NCAPH, PSMA6, RPA1, DNAJA2, FBL, ARHGDIB, HNRNPU, NASP, MOV10, FASN, ACSL3, GBF1, HADHA, ACTN1, PSMA1, PFKP, NUTF2, GMPPA, DNM1L, ETFB, DOCK2, PDHA1, RPL7, RPL18, IMP4, STX12, RPS13, RPS2, ZC3H11A, LSP1, LSM6, SQOR, MCM7, PHF5A, GANAB, TNFRSF8, PRPF40A, TRAFD1, MYO6, MDH2, CALR, SLC25A6, ETF1, RTRAF, ACTR1A, PSMD1, PSME1, SOAT1, SEC23B, RAD23B, IFI35, SSBP1, GAR1, FDXR, EMC2, TUBA4A, HMGN4, TM9SF3, STT3B, STAP1, RPS8, SNRNP200, CSK, MRPL22, UQCRC1, MRPL9, HSP90B1, OCIAD1, BID, ARGLU1, HNRNPA2B1, ACOT13, PRKCSH, ETFA, EIF2S3, DNAJC2, SRSF6, PPIB, BCLAF1, TIMM9, RAB10, CD82, HMGCS1, HSPA8, RPS4X, MICOS10, GDI2, EIF5A, GEMIN5, GNS, LDHA, NXF1, S100A11, CNN2, EIF4H, HDLBP, SNRPA, ATP6V1E1, PHPT1, EBNA1BP2, SEC11C, SPTBN1, SF3A1, SRRM1, NCAPG, RBBP7, ECHS1, PTGES3, NACA, ARCN1, RB1, CLTA, MRPL44, LARS1, GPD2, TBCA, HNRNPC, RBM25, RUVBL1, WDFY4, RSL1D1, ACAT2, NCBP2, PDLIM5, CLPTM1, MYCBP, RPSA, MRPL1, CERT1, TPI1, PYCARD, RAC2, DNAJC11, AQR, POLR2E, SLC1A5, SMARCA4, SERPINB9, ATP6V1A, CMPK1, PKM, SF3B2, MYO1G, RNMT, COX6B1, GORASP2, BOD1L1, KIAA1143, CALU, DNAJB11, LUC7L3, ACADVL, DNTTIP2, SNRPG, LSM7, RHOA, BASP1, PRPF19, RANBP1, ERP44, TXNDC17, GNL3L, HMOX2, EMC7, HMGCL, LAMP2, TMEM43, LGALS1, MYH14, PTBP1, ATP5F1D, PLCH1, LRRFIP1, PSMC6, HSPH1, ATP13A1, RPS12, MYDGF, RCN1, MDH1, HMGB2, SCP2, SMC1A, TMED2, DFFA, SRPRB, DEK, NDUFA10, VAPA, EIF3A, SSR1, HYOU1, ASNS

Column: NIHMS473356-supplement-7.xls-SupTable6_denseNetwork-ProteinB_GeneID
Caption: a “megacluster” of proteins that is enriched in translation (P = 2 × 10−6) (**Supplementary Table 6**)
Genes (602): KTN1, ATP5PD, PSME2, VDAC1, EBNA1BP2, CCT2, ATP5MK, RRP1B, TCP1, RPL23, RPL36A, OTUB1, HMGCS1, YARS1, SEC11C, HSPH1, DDX18, GPD2, EIF3E, IFI30, UBTF, AARS1, GCSAM, KPNA2, IKZF3, HSPA4, SERBP1, CAP1, RBBP7, EIF3B, SUCLG1, RCSD1, PSMB6, GTF2E2, PHB2, COPG1, RPL9, IMPDH2, PGD, ATP1A1, ARHGDIB, MLEC, SRP9, DYNC1H1, MCM4, SEC31A, NIBAN1, STT3A, FAU, ADD3, RNPS1, ACTR3, GNS, TUBA4A, DDX21, PRKCSH, IL16, PSAT1, SF3A3, H1-3, DR1, PPAT, RABGAP1L, RPS9, SSBP1, SUMF2, G3BP1, HYOU1, SLC3A2, H1-5, NXF1, RPS21, MYO18A, CAPRIN1, DNAJC3, VPS33B, CDKN2AIP, RPL37A, ATP5F1C, ABCE1, SSR1, NDUFV2, SRSF6, AP2M1, RPL17-C18orf32, NDUFS3, UQCRH, RBMX, MSH2, LETM1, RPLP0, MFAP1, UQCRQ, WDR43, HNRNPD, SSR3, RPS8, BMS1, ARL3, DHX9, MIX23, LSM3, PEF1, IFI16, NPC2, TBCA, TMED10, PMM2, CKAP5, ITPR2, GOLGA2, FIP1L1, RPS27L, RAC2, ADSL, ENO2, SNX2, CRYZ, RPS15A, PARP14, PARK7, ALDOC, FNBP1, EIF3D, PHB1, YTHDF2, P4HB, ACBD3, SAFB, BTF3, PTK2B, RPL13, NONO, VIPAS39, CBX3, RBBP4, ATP6V1B2, HMGN1, RPL8, YWHAB, PRRC1, LGALS3, PNN, OAS2, PHF6, SEC24D, SNRPD1, ANP32A, ACLY, PSMA7, RPL29, LYAR, CRLF3, NUCB1, PPM1G, ANXA7, ARGLU1, SSRP1, FKBP2, FASN, RPS3A, NASP, RPS12, USO1, DUT, SERPINB9, RANBP1, CALR, PSMD11, NOL6, LRPPRC, SPCS2, MAIP1, DDX5, MAGOH, RPL27A, MTDH, GRB2, RPL14, SKP1, SMC3, RPL7A, ACTB, RPL4, GALNT2, HADHB, RRP9, TRIM28, RPSA, UQCRB, SMU1, PSMA5, SF3B1, MRPL9, SRP68, SON, LAMP1, TPM4, INPP5D, MCM3, UBA2, SAE1, ICAM1, PLEC, RPL32, RNASEH2C, SF3B2, MANF, COPB1, MRPL39, NAP1L1, GARS1, GLUD1, CAPZB, EEF1G, PSMD2, RPL15, RTN3, RPL13A, PDLIM1, RB1, IFI44, MYO1G, AGPAT5, TRIM21, ATP5PB, PLRG1, XRCC6, STAT1, ACIN1, GK, NPM1, PFDN2, MRPL58, YWHAH, STX12, CPSF2, HARS1, EVL, TMED9, ATP5MG, RBM34, PLXNB2, UQCRFS1, SRSF2, PTMA, RABGGTA, MRPL1, TCEA1, PDIA6, NACA, TPI1, CCT8, PRDX5, COX5B, CLTA, GMFB, TRADD, VCP, BASP1, RFC5, UBE2L6, PPIA, RPS6, AIP, EIF4A3, RRM2, MCM7, MAPRE2, GIGYF2, YWHAZ, SSR4, ATP5ME, PIK3CD, HK2, KYNU, PTGES2, RPL11, U2SURP, UBE2L3, ATL3, CTSS, PDHB, PRKDC, LUC7L2, PSAP, UBXN7, RPS25, ACOT13, MKI67, FDPS, RPL30, HTRA2, JPT2, CACYBP, RPS7, RALYL, WIPF1, VRK1, ALB, MAD2L1, CANX, MAN2B1, LNPEP, ELMO1, CCT7, ATP5PO, F11R, LSM7, HSP90B1, RPL36, SMARCC1, NDUFA9, LSM8, FABP5, ISG20, SCP2, RUVBL2, CALU, RPS28, NUFIP2, GSDME, RPS5, SAMD9, HSPA6, DDOST, PPIB, MRPL11, CD70, EIF3M, SRP72, RPLP2, GATD3, DNAJC7, SRSF7, MYO6, GSTK1, SRPRB, ZNF318, CHORDC1, HNRNPU, SND1, ACTR2, LSM12, RCC2, TFRC, BUD13, HTATSF1, SRRM2, ETFA, CPT2, DPYSL5, ARF4, HPRT1, SNRPG, SAR1B, IDI1, NIPSNAP1, PPP1R7, MPI, NUCLEOLIN, ANXA11, EIF4G1, CAMK2D, EMC2, RPS23, ATIC, HMGB2, ATP5F1B, SRRM1, PIP4K2C, TUFM, ETF1, LMAN2, SARNP, EIF5A, PRKCB, NMI, SEC24C, GMPS, RRM1, RABEP2, CLUH, ECHS1, YWHAG, B2M, SDHB, CARHSP1, PGK1, SH3BGRL, RPL35, PSMD12, MX1, RPL27, RPS26, IARS1, PAICS, IMMT, NDUFB10, OAS3, TMX2, HNRNPK, CYCS, HEXB, RPS11, DAD1, ARPC2, BRD4, CDC73, NUTF2, EEF2, DHX15, RHOA, HSD17B4, ATP2A2, ALYREF, DRG1, SNRPD2, COX6C, PRPF8, PLEKHO2, NUDCD2, COPB2, APOBEC3G, RSL1D1, RPL12, KIAA1143, ELOC, SLC16A3, RPN2, CAB39, PDIA4, PYCARD, GNL3, TARDBP, PDCL3, LDHA, DDX3X, ARPC4, SDF2L1, TRA2B, EEF1A1, CD82, IDH3A, TXN, SF3A1, TPM3, SLC25A6, RPA1, TMUB1, PWP2, EIF3A, COPS6, LDHB, HMGN5, IFIT1, NOP2, RPS27, RAD23B, FBL, CLTB, GM2A, GPX1, SART1, FARSA, GMFG, PPME1, HNRNPM, NOP56, RPS15, GMPPB, ATP5F1A, EMC7, TXNDC17, NCF1, RPL10, NAT10, RPL23A, SRA1, MOB3A, HMGA1, DNTTIP2, MRPL38, BRK1, MGST3, ATP6V0D1, EIF3H, CCT3, EIF4A1, MYH9, IRF7, HCFC1, GLO1, CDK1, GFPT1, WDHD1, PFN1, HSPE1, STT3B, GAPDH, LARP1, STOML2, EIF2S3, MRPS26, ENSA, SRSF1, LCP1, AKR1A1, ARID1A, RPS29, PRKAR1A, UQCRC2, TAGLN2, MIA3, LMNB1, ALDOA, P4HA1, CLIC4, DCTN1, SPTAN1, SMC2, NSF, RPN1, SLC25A11, RPS2, CORO7-PAM16, NDUFV1, CYRIB, ISG15, NT5DC1, RPS10, SLC25A10, HNRNPDL, SRP54, GRHPR, RPS13, HSP90AB1, PDIA3, TMOD3, PGAM1, COXFA4, SCAF4, PSME1, PES1, PCBD1, VDAC2, RPL7, EIF3G, GTF2F1, SMARCA2, HCLS1, ERH, RFC4, DDT, PDCD11, RPL38, NOLC1, CSE1L, SMC4, RRP7A, PRPF40A, AK4, RPL10A, SRSF10, SMARCA4, HMGB1, MCM5, GDI1, HNRNPA3, MIF, MAT2A, COX4I1, PSMA1, AK3, SF3B3, PIP4K2A, ANP32B, ALG5, DCTN2, BTLA, SUCLG2, FDXR, ARL1, TMOD2, DNAJB11, NPEPPS, SFPQ, PEA15, FSCN1, EIF4E2, RAB1A, BANF1, HNRNPAB, ATP1B1, PFDN5, TYMS, LRBA, BLVRB, RAB8B, ANXA4, LGALS1, PSMB10

Column: NIHMS473356-supplement-7.xls-SupTable6_denseNetwork-ProteinA_GeneName
Caption: a “megacluster” of proteins that is enriched in translation (P = 2 × 10−6) (**Supplementary Table 6**)
Genes (584): RB1, NT5C3A, PLIN3, SDHA, EIF5A, ATP5PD, PSMA3, DNM1L, GNAI3, FAM114A2, SFPQ, DTX3L, ARGLU1, ETFA, PAICS, STAT1, ABCE1, PKM, EIF2S3, SF3A1, CARHSP1, NCBP2, MCM4, C1QBP, ACSL3, VIM, ARID1A, ISG15, SAMM50, LAMP2, CMPK1, RPL21, TPR, NFKB2, DUT, ATP5F1A, WAS, RPL35, SRP54, SQOR, STAP1, TRAF1, RPS4X, TIMM44, POLR2E, TMED2, ATP6V1A, USP15, WDR43, CLPTM1, SPCS3, SH3BGRL, CAND1, HDAC1, EIF2S1, SEC23B, TCP1, H1-3, PSME1, LCP1, RPS25, SMARCA2, UHRF1, EMC2, RPS16, G3BP1, LAMP1, TIMM13, USP9X, PYGB, HYOU1, EPRS1, GRB2, PHF6, HSPA5, SEC61A1, SRSF6, NCAPD2, FARSB, CSK, MYDGF, PSMA6, ACTR3, ARHGDIB, GPD2, GDI2, PDCL3, RPL13, SUPT16H, HSP90AB1, PLXNB2, SSBP1, MIA3, SRRM1, RPL23A, GORASP2, RPA2, GNL3L, SLC7A5, PABPC4, RPN2, LDHB, HMGCL, RPS19, MYH14, ATP5F1C, CD82, NPC2, MAPRE2, SSR3, BCKDHB, EIF3B, RNMT, TFRC, LSP1, RPS2, RPS6, RPL31, PFN1, CNTRL, FAH, UQCRC2, MCM3, PAF1, RPL6, STX12, GNS, RPL24, CYP51A1, WDFY4, SOD2, RPL27, RPS8, SNRNP70, IRF7, NDUFS1, SOAT1, CDC5L, FASN, ZRANB2, CNN2, DYNC1I2, SNRPG, NDUFA10, RFC2, HINT2, WDR3, SMAP2, FAU, SERPINB1, TMPO, PUM3, HMOX2, NSFL1C, BCLAF1, TRMT1, ANXA7, BMS1, ETF1, CDC37, UBTF, PES1, USO1, DLD, MYL6, MRPL19, PSMG2, RHOA, STT3B, PDCD11, RPS3A, SRP72, RPS12, SCP2, AARS1, IFI44, VCP, AFG3L2, MRPL44, TMED10, ACADVL, NCBP1, PSMB1, RPA1, PARK7, NHP2, NOP58, ACAT2, KTN1, TRIM21, SKP1, DR1, ALDOC, PDIA4, CLTA, HNRNPA1, MDH1, HEATR1, SEL1L, PRKAR1A, MYO1G, RPS15A, ANXA11, ACTN1, TNFRSF8, S100A11, PCNP, BID, RPA3, SERBP1, GLG1, MRPL58, DARS1, PPM1G, TRAPPC2L, RPSA, PHPT1, COPA, LMAN2, PSMB6, COPB1, RBBP7, ENO1, PHB1, DDX21, UBR7, PFKP, TXN, EFTUD2, IFI35, PTK2B, EIF3H, SNRNP200, IVD, RALY, SLIRP, SERPINB9, OCIAD1, FDXR, SNRPF, DDT, SLC25A5, ARCN1, EIF4G1, PMPCB, HSPA8, SNRPD1, MRTO4, SH3BP1, MCCC1, COX7A2, ACAA1, TBCA, ZC3H4, NDUFA5, FKBP1A, RIF1, PRPF3, HSPE1, ANKRD44, SNW1, CAPRIN1, LMNB1, HNRNPC, HMGB2, RCN1, SNRPA, EBNA1BP2, TMOD2, CALR, BOD1L1, PQBP1, TOP2A, CCT4, GMPPA, DFFA, NIP7, RAD23B, PYCARD, ATP5F1D, MCCC2, PRPF19, TMEM43, RPS3, ACOT13, LMAN1, PGRMC2, HMGA1, GPI, NASP, DNAJC2, ETFB, ARFGAP1, TM9SF3, PSMC6, RPL32, HPRT1, SET, SPCS2, ATP6V1E1, HM13, MRPL22, RBMX, GATAD2B, PABPC1, HNRNPA2B1, NDUFS2, RAC1, AHCY, SSR1, GAR1, LRRFIP1, PGD, RPL15, DEK, LBR, DNAJB11, RPL18A, ENSA, ALDOA, FUS, FBL, PSME2, CORO7, RFC1, ABCF3, MANF, MVP, CARM1, PGK1, EIF4G2, PYCR2, NACA, ERH, PLEC, NCAPG, MX1, AQR, MAN2B1, GTPBP4, RPL5, MKI67, SMARCA4, SUCLA2, EIF3A, EEF1G, CSE1L, MRPL9, LSM6, ATP13A1, NCAPH, MCM6, PRPF40A, HSD17B10, CCT5, SLC2A1, SZRD1, POLR2B, SPTBN1, SNRPC, TUBA4A, EIF2AK2, AK2, PDHA1, CHERP, UQCRB, EIF4H, PDIA6, RPS11, DDX18, BAZ1B, PGAM1, SF3B2, UQCRC1, LSM7, LUC7L2, AHSA1, HNRNPH3, DKC1, CACYBP, SLC25A4, PLCH1, NAPA, TPI1, RPL7, MTHFD2, PTBP1, ATP1B1, COX7C, CLPB, EMC1, LUC7L3, NXF1, EIF3L, SNRPD2, HTATSF1, RTN3, RPL4, CFAP20, RPL3, YWHAB, NDUFB1, MOGS, SAR1B, ECH1, FAS, LAP3, TM9SF4, RAB10, LARS1, CANX, SDF2L1, TRIM25, NUCB1, PTGES3, IPO5, HSP90AA1, PDIA3, GBF1, CHCHD3, MICOS10, SRP9, MTREX, MRPL1, TBL2, P4HA1, SLC25A6, PLG, MYCBP, PFDN2, ECHS1, CALU, RPN1, PIK3R1, SRSF7, HNRNPM, SNRPA1, DNAJC11, ZC3H15, UGGT1, HNRNPU, DPYSL5, RPLP0, CUL1, GMPS, CAMK2D, ERP29, DNAJA1, RPL13A, DNTTIP2, RPL18, SRSF4, RPL34, GCA, PSMA1, ZC3H11A, GEMIN5, RPS13, SRSF3, COTL1, NEDD8, SLC25A12, PDLIM5, MAP4, PSMD9, ACTB, HMGN4, SRPRB, HSPH1, PPIB, YWHAH, SEC11C, PHF5A, COX6B1, SNX5, DOCK2, RPL36, MCM7, SUCLG1, VASP, PSMD3, SYNCRIP, RECQL, LGALS1, GANAB, RSL1D1, RAC2, RPS5, PRDX4, TRAFD1, RPS24, CLIC6, U2AF2, HMGCS1, PFDN5, MARCKS, NSF, CERT1, RPS10, IMP4, COX4I1, RTRAF, YBX1, HDLBP, GLO1, EMC7, CAPZB, RRBP1, DHX15, CBX5, RPL19, RUVBL1, RPL28, LDHA, SRRM2, ATP5F1B, SMC1A, MYO6, MOV10, ERP44, RBM25, NUTF2, RANGAP1, SLC1A5, KIAA1143, GFM1, TPD52, SMC2, BTLA, RPS15, MRPS2, NUCLEOLIN, HSP90B1, RIDA, ABCF2, VAPA, CCT6A, DNAJA2, AKR1A1, IFIT3, MCM5, PNPT1, RANBP1, BASP1, ASNS, ARPC3, GLS, MSH2, TXNDC17, RPLP1, CCDC88B, UMPS, UBE2L3, SRSF1, PRKCSH, CSDE1, KHSRP, APMAP, EIF3D, HDGF, ACO2, TIGAR, SLC25A3, PSMD1, EEF1B2, DLST, ABHD10, ACLY, MDH2, HMGN1, ANKRD13A, TIMM9, DNAJC3, GMFG, CIAPIN1, HADHA, UFL1, PIP4K2B, IDH3G, GAPDH, HK1, DDX5, OAS3, ACTR1A

Column: NIHMS473356-supplement-7.xls-SupTable6_denseNetwork-ProteinB_GeneName
Caption: a “megacluster” of proteins that is enriched in translation (P = 2 × 10−6) (**Supplementary Table 6**)
Genes (600): GMFG, ETF1, HSPE1, GTF2F1, PGAM1, PRKCB, ATP5PD, ICAM1, HCLS1, ALG5, CALU, COX6C, ATP5F1A, MT-CO2, RPS21, KTN1, MAGOH, RPS3A, DNAJB11, IRF7, ATP5F1C, RPL15, PSAP, ACBD3, SDHB, PMM2, ATP6V0D1, PEA15, SNRPD1, CACYBP, APOBEC3G, SARNP, RPL32, SF3B1, PIK3CD, PDIA3, MKI67, RPS15A, ATP5PO, ANXA11, UBE2L3, EIF3E, RPS26, CLTB, UBXN7, RRM1, UQCRH, G3BP1, BUD13, MCM3, BRK1, SCP2, CSE1L, PCBD1, NDUFS3, RPL38, ABCE1, DDX21, NSF, ARPC4, NAA38, CALR, SRSF1, CHORDC1, EIF3A, CDK1, ATP1B1, HPRT1, RSL1D1, RPS23, HMGB1, TBCA, CDKN2AIP, ATP5MK, NAP1L1, PSMA7, SKP1, KYNU, RFC5, CLIC4, CANX, RPN2, RRM2, EIF4G1, PDIA6, STT3A, P4HA1, RPL7A, MX1, MAPRE2, ENSA, P4HB, CORO7, GRB2, PNN, ACTR2, RB1, RPS29, YWHAZ, RPA1, DAD1, PFDN5, HNRNPK, SNRPD2, PPME1, SLC25A11, SNRPG, TPM3, TRIM21, ZNF318, PSMA5, CD70, ISG15, COXFA4, ATP5MG, PRKDC, UQCRQ, DYNC1H1, NUCB1, DHX15, CAB39, CDC73, HMGN5, PDIA4, YWHAB, PHB2, SMARCA2, ANXA4, SRP72, AP2M1, WDR43, TARDBP, NIBAN1, TRIM28, PSME1, DDT, FABP5, GSDME, LSM7, CPSF2, PAICS, RPL12, EMC2, RPL30, TUBA4A, UBA2, ANXA7, GSTK1, DCTN2, DUT, SF3B2, SAE1, LRPPRC, ALYREF, TMED9, RPL13A, AK4, SLC25A10, RPL27A, SRP68, HNRNPM, BTLA, SFPQ, TRADD, SF3A1, GIGYF2, EIF4A3, CRLF3, DHX9, PLEKHO2, PDLIM1, ALB, HSPH1, RBBP4, OTUB1, PARP14, SLC3A2, HTRA2, NASP, PGD, PTK2B, SRSF7, MTDH, RPL10A, ATP5PB, RPL27, LNPEP, TFRC, NPC2, CAPZB, EIF3H, TMOD3, RPLP0, ANP32B, SMARCA4, LGALS3, ACLY, PLXNB2, ARL3, BANF1, NUCLEOLIN, RBBP7, RPS7, TAGLN2, PARK7, MCM7, YWHAH, RCC2, PSME2, ELMO1, ATP6V1B2, SSRP1, PSMD11, PSMD12, LRBA, COPG1, NIPSNAP1, NOP56, PSAT1, RPS6, BTF3, ISG20, SRRM1, HEXB, PHF6, EEF1G, RPL10, AGPAT5, PPM1G, ADSL, PLRG1, SAFB, FBL, ETFA, EIF3M, MYO1G, SRP54, CTSS, PRKAR1A, RPSA, HTATSF1, PSMA1, PFDN2, DDOST, HNRNPA3, RPS9, SRRM2, FDPS, PYCARD, ATL3, MRPL1, HCFC1, INPP5D, TXN, NOP2, RHOA, BASP1, ATP5F1B, EVL, RPS13, NONO, RRP9, GDI1, SNX2, SSBP1, TMED10, IMPDH2, CRYZ, GRHPR, PALM2AKAP2, LGALS1, RPS28, RABEP2, CBX3, NDUFA9, EIF5A, RANBP1, LARP1, PSMB10, RPLP2, IL16, COPB1, CARHSP1, FDXR, RPL7, PDCD11, ARF4, IARS1, IMMT, FNBP1, HARS1, AKR1A1, ACOT13, MYO18A, ACTR3, NDUFV2, PWP2, RPL14, GMPS, RPL37A, PSMD2, ANP32A, COX5B, SAMD9, RPS11, PHB1, PSMB6, NPM1, HSP90B1, PFN1, AK3, RNPS1, ENO2, HADHB, LETM1, RTN3, ACIN1, TPM4, SERPINB9, HNRNPU, MOB3A, DNTTIP2, LSM3, SON, MIX23, PDHB, FARSA, MPI, HK2, TPI1, VIPAS39, DRG1, RPL8, MRPL9, SCAF4, MRPL11, COX4I1, RAC2, SPTAN1, IDI1, HMGA1, NDUFB10, GALNT2, PDCL3, SSR3, WDHD1, NUFIP2, AARS1, SEC31A, RRP1B, NXF1, NDUFV1, VPS33B, LMAN2, SUMF2, RPS8, MFAP1, TMUB1, PPIB, SRP9, STX12, PPIA, SRSF6, WIPF1, PEF1, DPYSL5, SRSF2, LAMP1, SPCS2, SSR4, EIF3G, RABGGTA, RPS15, CAP1, HSD17B4, U2SURP, NUTF2, GPD2, GFPT1, SND1, SMC4, EIF2S3, UBE2L6, H1-5, RALYL, CD82, PPP1R7, GATD3, IFI30, NUDCD2, HNRNPAB, CCT7, DDX18, SSR1, SERBP1, MGST3, MYO6, HYOU1, NCF1, PRKCSH, HMGN1, HMGCS1, ATP1A1, CPT2, SF3A3, MYH9, RPL17, PRDX5, CLTA, ECHS1, SH3BGRL, RPS25, MIA3, MAT2A, CCT2, PLEC, RBMX, RPL36, EBNA1BP2, FSCN1, SEC24C, EIF3D, RPL36A, RPS10, SRPRB, PIP4K2C, GK, IKZF3, CAPRIN1, DDX3X, SMU1, SMC2, ARL1, MRPL38, RPL23, TYMS, PTGES2, RABGAP1L, DNAJC3, SLC16A3, HSP90AB1, SLC25A6, NACA, SMARCC1, LMNB1, RFC4, UQCRC2, MAN2B1, XRCC6, ARPC2, USO1, RNASEH2C, ATP5ME, ARID1A, PIP4K2A, DCTN1, TUFM, GPX1, COPB2, STAT1, ELOC, ACTB, GM2A, HNRNPD, FAU, TMX2, UQCRB, GLO1, MIF, RAB8B, GLUD1, GNS, ALDOC, FASN, SDF2L1, YWHAG, MSH2, RPL29, CCT3, YARS1, EIF3B, LDHB, HSPA4, IDH3A, RPL35, IFIT1, VDAC1, GAPDH, NPEPPS, MLEC, PRPF8, ATIC, VCP, RPL4, EMC7, SART1, EEF1A1, NAT10, SMC3, HMGB2, YTHDF2, GMPPB, SAR1B, GMFB, GTF2E2, ARHGDIB, SF3B3, DNAJC7, PGK1, AIP, RAD23B, SRA1, LDHA, STOML2, TMOD2, GOLGA2, SEC11C, RPS27L, F11R, SUCLG2, RPL13, NOL6, CKAP5, MANF, STT3B, RBM34, HSPA6, RCSD1, ATP2A2, CYCS, UBTF, GNL3, FKBP2, LCP1, IFI16, KPNA2, VRK1, MRPL39, CCT8, NT5DC1, COPS6, B2M, SEC24D, PTMA, ERH, MRPL58, RPL9, OAS2, ITPR2, MCM5, RRP7A, EIF4E2, IFI44, KIAA1143, EEF2, EIF4A1, MCM4, OAS3, DR1, PES1, PPAT, UQCRFS1, MRPS26, RPS2, MAD2L1, ALDOA, LYAR, TXNDC17, FIP1L1, RAB1A, BRD4, RPL23A, CAMK2D, SRSF10, GCSAM, BLVRB, RPS5, RPN1, TRA2B, CYRIB, RPS12, LUC7L2, SUCLG1, BMS1, PRPF40A, TCEA1, DDX5, RPS27, PRRC1, RUVBL2, LSM12, NMI, NOLC1, TCP1, RPL11, ADD3, H1-3, ARGLU1, VDAC2, HNRNPDL

Column: NIHMS473356-supplement-5.xls-SupTable4_247PopLinkedProteins-Table_S4_Proteins_different_between_CEU_and_YRI_FDR_10
Caption: At an FDR of 10%, 247 proteins are differentially expressed between CEU and YRI (**Supplementary Table 4**)
Genes (244): SGTA, CBFB, LZIC, GLRX3, GLMN, MCMBP, XPNPEP3, DHRS4, USP15, PSMA2, CLCN7, CLPP, NDUFS4, CD40, TOP1, ATXN10, ARFGEF2, WDR74, RPS23, DPYSL2, F13A1, SMIM7, AKAP8L, PREX1, BIN1, PTGES3L-AARSD1, IQGAP1, HDAC2, PPP1CA, YAF2, LGALS1, RPL15, FASTKD2, GNAI3, DCTN4, OSTF1, ESYT1, COPS2, NUSAP1, PLXNB2, MICOS10, HIRIP3, SARS2, IREB2, GBP1, RNPEP, ECHS1, CSK, PARK7, MRPS30, TRIM22, HDDC2, GTF3C5, UCHL3, ADK, SP110, DHRS7, CBX3, ITPA, INPP5B, MAP4K1, SYK, PYCARD, SPTLC1, FBXO4, KIF2A, DUS3L, NHP2, SON, POU2F2, MRPS27, HMGN4, MRPL14, ARHGAP9, ESYT2, BCAT1, HACD3, PSMD6, TPP2, MAP2K1, NSRP1, SACM1L, PCNA, POLD3, STK26, RWDD1, NT5DC1, SEC24D, TUBA4A, PTER, TRIM28, PLSCR1, FCER2, AHCY, CNBP, FABP5, GSTO1, MORF4L2, TUBB2A, RPL6, LAGE3, CSTF2T, SKIC8, RAN, EVL, ZC3H7A, SCLY, GAR1, TRIP13, GSR, EIF4E2, TXNL4A, PGM3, NIPSNAP3A, DDX56, TIFA, DDX51, MRPL58, SCPEP1, NAPRT, TUT7, CTDSPL2, MYH10, MRPL43, PSMA3, SNRNP40, SUGT1, DIAPH1, MRPL49, GSK3A, RPE, STAM2, DDB1, KIF21A, TMOD3, PAM16, DENR, ELOC, TSLIG1, GRB2, SERPINB1, MSN, VASP, MRPL54, HPRT1, LGALS9, GNA13, CHLSN, WAC, PTMS, CHMP1A, PPM1G, AFG2A, CORO1A, ARHGAP45, MOB1A, ELOB, VIRMA, E2F4, GFUS, MTHFD1, DEF6, SMYD5, DYNC1LI1, MRPL37, YWHAZ, SPTLC2, KHNYN, MRPL35, CD300A, POR, ERP29, TAF12, UBQLN1, DDX28, LSR, HAUS6, NARS2, ADO, GMFB, OPTN, DR1, ACOX1, RACGAP1, CMSS1, S100A11, NEMP1, SNF8, DBNL, ATP6V1H, UCK2, RRP12, ARHGDIA, RHOG, RBMX2, MRPL1, RNASET2, CTSZ, PRPF39, RPL18, RPL36A, KIF23, MRPS14, SLC25A1, ITGB1, GRK2, TBCB, CRYM, NCOA7, BRI3BP, POLE3, PUS1, KPNA2, LIME1, CDK6, MAGED1, PRPS2, COG7, UBL5, RGS10, AARS2, TOP2B, CHMP4B, PAK2, RAB8A, NIT2, HSD17B4, FAF2, TP53BP1, RBM6, SP3, UBL4A, PRDX1, XPO5, TXLNA, DYNC1H1, ALDH7A1, RHOT2, TRIM5, PRKAG1, MRPL24, NIP7, SLC39A14, CCDC50

Column: NIHMS473356-supplement-5.xls-SupTable4_247PopLinkedProteins-Unnamed_6
Caption: At an FDR of 10%, 247 proteins are differentially expressed between CEU and YRI (**Supplementary Table 4**)
Genes (245): SACM1L, KHNYN, WAC, TRIP13, CHLSN, MRPS21, ATP6V1H, VASP, MRPL37, AKAP8L, CSK, MSN, CHMP1A, PARK7, VIRMA, ITPA, PYCARD, CDK6, CMSS1, DCTN4, MOB1A, KIF21A, EIF4E2, SMYD5, CORO1A, RACGAP1, NT5DC1, RHOT2, AFG2A, TIFA, TXLNA, SNF8, MRPL35, NHP2, ELOB, ESYT1, SUGT1, HPRT1, HDDC2, NEMP1, CLPP, NUSAP1, CTDSPL2, INPP5B, RAN, TAF12, RPS23, TUBB2A, PSMA2, TSLIG1, STAM2, RPL36A, GSTO1, TPP2, CBX3, MORF4L2, FBXO4, HDAC2, ELOC, AARS2, ZC3H7A, ARHGAP9, MRPL58, LIME1, DIAPH1, PPP1CA, MRPL14, GSK3A, ITGB1, MICOS10, ERP29, RHOG, XPNPEP3, ESYT2, PPM1G, IREB2, DEF6, DHRS4, PRPS2, RNASET2, TRIM22, ARFGEF2, HIRIP3, MRPS30, MARCKS, SCPEP1, SPTLC1, CHMP4B, POLE3, MRPL1, ALDH7A1, UCHL3, POR, HSD17B4, UBL4A, OSTF1, SCLY, MRPL54, RRP12, KIF23, SP3, NDUFS4, CD300A, TRIM5, DHRS7, DDX51, BRI3BP, SGTA, RPL6, GFUS, DR1, PSMD6, SLC39A14, CBFB, PTMS, NIP7, GNAI3, RPL18, MAGED1, UCK2, TP53BP1, FCER2, CRYM, RPE, DDX28, ADK, GLMN, LZIC, LAGE3, SLC25A1, POLD3, LGALS9, PRDX1, TRIM28, AHCY, RWDD1, OPTN, GMFB, MRPL49, FASTKD2, TXNL4A, TOP1, GAR1, PRPF39, COG7, WDR74, HMGN4, TOP2B, ATXN10, FABP5, NCOA7, GNA13, POU2F2, TUT7, KIF2A, LSR, ARHGAP45, DDB1, AARSD1, SNRNP40, EVL, MRPL24, XPO5, SMIM7, PCNA, YWHAZ, PAK2, CNBP, USP15, MCMBP, NARS2, TBCB, NIPSNAP3A, F13A1, LGALS1, PREX1, CTSZ, PLSCR1, KPNA2, RPL15, CD40, SP110, MRPL43, PSMA3, UBQLN1, GRK2, GTF3C5, YAF2, UBL5, IQGAP1, FAF2, E2F4, MRPS27, PGM3, NIT2, CSTF2T, CLCN7, SPTLC2, MRPS14, NSRP1, TUBA4A, DENR, RNPEP, NAPRT, DPYSL2, MAP2K1, COPS2, DDX56, GBP1, PTER, ECHS1, SERPINB1, BIN1, PUS1, DUS3L, SKIC8, GRB2, CCDC50, TMOD3, GLRX3, RGS10, ARHGDIA, HAUS6, MYH10, HACD3, BCAT1, ADO, PAM16, FBXO17, MAP4K1, DBNL, DYNC1LI1, SEC24D, RAB8A, DYNC1H1, GSR, PLXNB2, SON, MTHFD1, SYK, ACOX1, RBMX2, S100A11, PRKAG1, RBM6

Column: NIHMS473356-supplement-9.xls-SupTable9_pQTLs-Table_S8_pQTLs_in_CEU_YRI_and_3_populations_combined_FDR_10
Caption: significant pQTL in CEU, YRI and in all three populations combined, respectively (Table 1, **Supplementary Table 8**)
Genes (85): TOP2B, BKGD, MX1, UGDH, SETD1A, DHX38, TRNT1, IL16, ALDH7A1, LZIC, MRI1, PIN4, SRR, FUCA1, PSME1, BDH2, PGAM5, SLFN5, TFB1M, POGLUT1, ALDH16A1, ENTPD1, NAA15, MTERF4, ELAVL1, MSTO1, CTPS1, CHLSN, ATG3, JCHAIN, APOOL, CD58, PRPF6, NAPRT, VWA8, CD47, M6PR, NNT, SFXN2, ISG20L2, SYK, OAS1, TOMM70, TBCD, TREX1, PSME2, CMBL, SERPINB10, HLA-DQA1, NQO1, GSDMD, ERAP2, GSS, NSUN4, ALDH3A2, FCRLA, IMPA1, UBA6, PPA1, CLASP1, NTPCR, THOC3, CPT2, INPP5B, DDX20, KYAT3, VAV2, PRKCB, RPIA, GNA13, HIBCH, TXNRD1, ERAP1, HSDL2, UBE2M, MAGOH, DHRS4, MEAF6, TSLIG1, PDCD6IP, LARS2, NUDT2, TUBB6, DLAT, ALAD

Column: NIHMS473356-supplement-9.xls-SupTable9_pQTLs-Unnamed_1
Caption: significant pQTL in CEU, YRI and in all three populations combined, respectively (Table 1, **Supplementary Table 8**)
Genes (86): VWA8, VAV2, PRKCB, ALDH16A1, TOP2B, DHRS4, OAS1, NQO1, CPT2, TREX1, HIBCH, GSDMD, TSLIG1, LARS2, CLASP1, TOMM70, SERPINB10, IL16, DHX38, JCHAIN, UBA6, SYK, DLAT, TRNT1, INPP5B, TFB1M, NSUN4, APOOL, DDX20, ALDH3A2, MTERF4, SLFN5, MRI1, ELAVL1, POGLUT1, PGAM5, PSME2, SFXN2, M6PR, TUBB6, NAPRT, ALDH7A1, ERAP2, TXNRD1, THOC3, ENTPD1, ATG3, IMPA1, GNA13, MAGOH, FUCA1, MX1, PRPF6, FCRLA, UBE2M, MEAF6, ISG20L2, KYAT3, UGDH, ALAD, RPIA, CTPS1, CD47, LZIC, NUDT2, TBCD, PPA1, BDH2, HLA-DQA1, ERAP1, SETD1A, PDCD6IP, BKGD, NNT, TBCE, HSDL2, PSME1, SRR, CMBL, CHLSN, GSS, MSTO1, CD58, NTPCR, PIN4, NAA15

Column: NIHMS473356-supplement-6.xls-SupTable5_sparseNetwork-ProteinA_GeneID; NIHMS473356-supplement-6.xls-SupTable5_sparseNetwork-ProteinA_GeneName
Caption: include five major clusters, each with at least 9 proteins (i.e. nodes) (Fig. 2, **Supplementary Table 5**)
Genes (158): ATP5F1D, NDUFS1, PCNP, NAPA, HM13, MCCC2, PFKP, IFIT3, SNRNP200, CALR, SLIRP, DR1, UQCRC1, SDHA, RPL13A, LCP1, LMAN1, PHF5A, GNS, LSM6, ERH, TBCA, DDT, RAD23B, PPIB, CCT6A, SAMM50, TIMM9, ISG15, SPTBN1, ATP5F1B, RPN1, ETFB, SEL1L, PARK7, GAPDH, GANAB, GEMIN5, DPYSL5, SRSF6, SLC25A12, IFI35, FAU, HSP90AB1, EIF3D, ATP5F1C, WAS, CHCHD3, TXNDC17, RPS5, HSPA8, SRSF7, ACLY, SZRD1, MX1, RPL35, SPCS3, HADHA, GRB2, SMC1A, LSM7, CCT5, DTX3L, RPL3, SSR3, SMC2, CNTRL, CCT4, RPS11, COX6B1, RPS12, ENSA, MANF, RPL6, COPA, RPL19, SKP1, EIF2AK2, HSPE1, HMGCS1, EEF1B2, CLTA, ALDOA, TMOD2, CANX, RUVBL1, MCM3, SRSF3, PGK1, DYNC1I2, NSFL1C, MDH1, NUTF2, GBF1, PHPT1, OAS3, EPRS1, RPL18, RPL5, GAR1, MCM5, MYL6, CSDE1, NUCLEOLIN, PHB1, NCAPH, FUS, DNAJB11, ACTR3, LAP3, RPN2, SSR1, HEATR1, SEC23B, RPS6, RPS3A, TXN, RPS25, HSPA5, KIAA1143, SPCS2, RPLP0, VCP, SRRM2, RPLP1, PSME1, LDHA, PDIA4, ZC3H15, KTN1, ENO1, ANXA11, MYDGF, NSF, TCP1, HYOU1, PFDN5, PAICS, MRPL19, RPS2, SDF2L1, ACTB, COX4I1, MCM6, PDHA1, FKBP1A, RPL21, RPL24, CBX5, ATP5PD, SEC11C, PKM, MYO6, GPI, RPL34, AFG3L2, PDIA6, RPS19

Column: NIHMS473356-supplement-6.xls-SupTable5_sparseNetwork-ProteinB_GeneID
Caption: include five major clusters, each with at least 9 proteins (i.e. nodes) (Fig. 2, **Supplementary Table 5**)
Genes (164): ACTR2, PHB2, COXFA4, SRSF2, PFN1, HYOU1, BANF1, CCT3, PARP14, CLTB, PTK2B, IRF7, SPTAN1, RPS6, UBE2L3, SSR4, MCM3, RPL35, ELOC, SDF2L1, P4HB, EIF3E, STT3A, SERBP1, ALDOA, OAS2, RPL30, SUCLG1, CLUH, ACLY, RPL23A, RPS21, MX1, PDIA3, RUVBL2, PDIA4, NOLC1, SRP9, RPS12, DDOST, COPB1, PRPF8, HADHB, DYNC1H1, NPC2, RPL13, LDHA, NUDCD2, COPG1, GAPDH, CBX3, UQCRC2, RPS2, RPL17-C18orf32, SERPINB9, PDHB, TRA2B, HNRNPD, FDXR, SPCS2, PFDN2, TCP1, UQCRH, PDCD11, LSM7, DNAJB11, HMGB2, FDPS, TBCA, CANX, MANF, GM2A, DDX21, TXN, HCLS1, CCT2, RPS23, TMED9, PFDN5, ALDOC, DDX5, PGAM1, RPL13A, RAD23B, PPIB, RPN1, NDUFV2, EIF5A, TUFM, CLTA, NMI, PTMA, HK2, NDUFA9, PEA15, NUCLEOLIN, LMAN2, STAT1, ANXA4, TXNDC17, ATP5PO, EEF2, WIPF1, RPL11, RPS8, SEC31A, ARF4, ERH, RPS11, RPS3A, MCM4, H1-5, RPS13, MCM5, RPL38, MRPL39, G3BP1, SEC11C, CCT7, SLC16A3, ETFA, TMED10, SMC4, COX5B, SEC24D, RPL7A, OAS3, KIAA1143, IMMT, SRSF7, TPI1, ARPC2, SDHB, PGK1, RPL10A, ATP5MG, RPLP2, HSPE1, LETM1, RPL15, CALR, RPL29, VCP, SRRM2, LRPPRC, MCM7, IFIT1, LSM3, RPL36, CHORDC1, SH3BGRL, ARPC4, ATP5F1A, MKI67, ATP1B1, FNBP1, RPS9, CCT8, FASN, DNAJC3, ISG15, HSP90B1, ATP5PD, RPL4

Column: NIHMS473356-supplement-6.xls-SupTable5_sparseNetwork-ProteinB_GeneName
Caption: include five major clusters, each with at least 9 proteins (i.e. nodes) (Fig. 2, **Supplementary Table 5**)
Genes (163): KIAA1143, PRPF8, ATP5F1A, ARPC4, OAS3, RPS2, ATP5MG, SRP9, PFDN5, SEC24D, SEC11C, ANXA4, ACLY, RPL29, RPS12, IFIT1, RPL23A, TBCA, SRSF2, RPS23, TXN, NDUFA9, STT3A, DNAJC3, ERH, RPS11, RPL30, SDF2L1, RPS8, ACTR2, SPCS2, RPL10A, CLTA, H1-5, TCP1, WIPF1, ETFA, SPTAN1, PGAM1, SERBP1, RPL17, LRPPRC, MX1, FDXR, G3BP1, HK2, SUCLG1, EIF5A, SRSF7, SDHB, RPS21, MCM4, ATP5PD, CLTB, ELOC, RPS13, IRF7, RUVBL2, LMAN2, CCT8, LSM7, FASN, PDIA4, ALDOC, ATP5PO, PFDN2, OAS2, NUDCD2, RPLP2, RPL35, DDX5, RPL4, TRA2B, HADHB, NDUFV2, DNAJB11, PPIB, UQCRH, SLC16A3, ARPC2, LETM1, CALR, FDPS, COPB1, MCM5, ATP1B1, TXNDC17, UQCRC2, RPS3A, LSM3, RPL36, NMI, HNRNPD, UBE2L3, PGK1, FNBP1, CBX3, IMMT, TMED10, MKI67, MCM7, STAT1, SSR4, CCT7, RPL38, MCM3, RPN1, P4HB, PDIA3, COXFA4, GM2A, DYNC1H1, PDCD11, COPG1, HCLS1, PHB2, LDHA, RAD23B, NUCLEOLIN, ALDOA, SEC31A, HMGB2, PTMA, MANF, DDX21, DDOST, SMC4, PEA15, ARF4, SRRM2, BANF1, GAPDH, RPL13, PARP14, COX5B, HYOU1, CHORDC1, RPL13A, HSP90B1, CANX, SH3BGRL, TPI1, CCT3, RPL15, HSPE1, RPS9, ISG15, RPL7A, PTK2B, SERPINB9, NOLC1, CCT2, RPL11, PFN1, EEF2, NPC2, MRPL39, TUFM, PDHB, VCP, TMED9, EIF3E, RPS6

Column: NIHMS473356-supplement-4.xls-SupTable3_12SexLinkedProteins-Table_S3_Proteins_different_between_males_and_females_FDR_10; NIHMS473356-supplement-4.xls-SupTable3_12SexLinkedProteins-Unnamed_6
Caption: and females (n=38), we regressed protein levels on sex, adjusting for average population differences (**Supplementary Table 3**)
Genes (12): ATL3, PRPF19, UBA1, USP9X, LARP4B, TXLNG, RPS4Y1, SYAP1, DDX3Y, DDX3X, PNPLA4, RPS4X
